Paper: PMC9539685
Gene lists read by software from the paper's tables and supplementary files (Rummagene). Names were converted to human gene symbols, whatever the organism studied; row order is not kept.

Column: fgene-13-1006936.nxml--Target
Caption: which the TIPRL/PP2A axis affects the epigenetic status of cancer cells are summarized in **Table 1**  Epigenetic targets of TIPRL/PP2A axisH3BRD4HDAC4HDAC7HDAC8PRMT1H2AXPP2A promoted DNA damage resolutionTET2
Genes (7): HDAC4, PRMT1, HDAC8, H2AX, BRD4, TET2, HDAC7
